Paper: PMC2756339
Source: Rummagene, which extracts columns of genes from supplementary tables. Genes are given as human symbols even where the study used another organism, and not in the table's order.

Column: 12307_2009_Article_22.nxml--TLR
Caption: role in innate immunity and subsequent acquired immunity against microbial infection or tissue injury [**1**]  TLRs and ligandsDAMPTLR1TLR2HMGB1TLR3TLR4FibrinogenHeparan sulfateFibronectinHyaluronic acidTLR5TLR6TLR7/TLR8TLR9TLR10TLR11
Genes (9): TLR10, TLR1, HMGB1, TLR3, TLR9, TLR4, TLR2, TLR5, TLR6
